Paper: PMC9324337
Gene lists read by software from the paper's tables and supplementary files (Rummagene). Names were converted to human gene symbols, whatever the organism studied; row order is not kept.

Column: ijms-23-07902.nxml--Gene_Symbol
Caption: CD206, CCL22, TGM2, CXCL9, HSPG2, RelA, NFKB2, NFKB1, RelB, IL-6, IL-1b, and GAPDH genes (**Table 1**)  Human primer sequences for qRT-PCR analysisGAPDHHSPG2RelANFKB1NFKB2RelBCD206TGM2CCL22CXCL9IL-6IL-1b
Genes (9): NFKB1, TGM2, GAPDH, CXCL9, IL6, HSPG2, CCL22, NFKB2, MRC1
